Paper: PMC8137546
Gene lists read by software from the paper's tables and supplementary files (Rummagene). Names were converted to human gene symbols, whatever the organism studied; row order is not kept.

Column: v1.xml-Table_2-Top_gene
Genes (8): SRR, WDPCP, ZNF513, BORCS7, ADH1C, PSMA4, CHRNA4, NDUFS3
